Paper: PMC7060126
Gene lists read by software from the paper's tables and supplementary files (Rummagene). Names were converted to human gene symbols, whatever the organism studied; row order is not kept.

Column: NIHMS1544690-supplement-5.xlsx-Sheet1-Gene_Names_RNA-Seq_Analysis_Corresponding_to_Figure_3_7_2
Caption: described44 (complete GO-annotated heat map of gene-level targets, Supplementary Figure 4a, gene names in **Supplementary Table 3**)
Genes (99): POLE4, ADCY7, HPRT1, NT5C, POLR3K, IMPDH2, DCK, NPR2, POLR1E, POLR3A, PDE4B, PDE1A, ALLC, POLR3GL, AK2, ADK, POLR2D, AK1, POLD4, ADSL, POLR1C, PNP, PFAS, GUK1, NTPCR, POLR2I, POLR3C, POLD3, GART, POLE3, PDE4D, ADCY6, POLA2, NME3, POLR3H, AMPD2, NME4, NME1, IMPDH1, POLR3B, PAPSS2, RRM1, NME1-NME2, POLR3D, ADA, APRT, NT5M, ATIC, PDE8A, GMPS, NT5C3A, POLA1, RRM2B, NME7, POLR2C, PDE8B, POLE, ENTPD1, PRIM1, AK4, POLD2, NME2, PPAT, NUDT5, PNPT1, POLE2, RRM2, PDE2A, PDE1B, ADSS1, PAPSS1, NT5C2, POLR2H, ADCY9, POLR1H, AK7, FHIT, PRIM2, PRPS2, NT5C1B, POLR2J3, POLR1B, ADSS2, POLR2J2, AMPD3, PDE7A, ENTPD6, PRPS1, ENTPD5, ADCY3, PRUNE1, ITPA, PAICS, PDE6B, GMPR, POLR3G, POLR1A, POLD1, POLR2A

Column: NIHMS1544690-supplement-5.xlsx-Sheet1-Unnamed_1
Caption: described44 (complete GO-annotated heat map of gene-level targets, Supplementary Figure 4a, gene names in **Supplementary Table 3**)
Genes (100): POLR2J3, NT5C, GMPR2, ENTPD2, POLR2K, TXNRD1, TYMP, CANT1, POLR3H, POLR2F, PGM1, ENTPD1, POLR2D, POLR2E, ENTPD4, POLE2, NUDT9, DUT, UCK2, POLD1, POLR2I, ADCY1, DGUOK, UCK1, TK1, POLR2A, CAD, NME2, POLA1, POLR1H, POLE4, POLR1D, NT5C1B, PDE6D, POLR1E, PDE4A, POLR2J, CTPS2, PDE6A, UMPS, NME1-NME2, POLD2, POLR2L, POLR2G, POLR3A, ITPA, NT5C3A, CMPK2, POLR3F, POLR3D, AK3, PRIM1, POLD3, POLR3G, POLD4, POLR2C, PNPT1, POLE, TYMS, POLE3, NT5C2, RRM1, POLR3K, ADCY2, NME6, NME1, TXNRD2, POLR3B, NME4, DCK, ADCY4, RRM2B, PKLR, UPP1, UPRT, NME7, ENTPD5, DTYMK, PGM2, POLR1B, PNP, POLR1C, POLR2B, TK2, PRIM2, NT5M, POLA2, POLR2J2, NUDT2, PDE5A, PDE4C, POLR3GL, NME3, POLR3C, DHODH, POLR1A, DPYD, RRM2, POLR2H, ADCY5

Column: NIHMS1544690-supplement-5.xlsx-Sheet1-Unnamed_2
Caption: described44 (complete GO-annotated heat map of gene-level targets, Supplementary Figure 4a, gene names in **Supplementary Table 3**)
Genes (96): TAF9, IMP4, RPP38, ENTPD4, GTPBP4, RAN, NAT10, UTP18, HSPD1, BTG1, POLR1D, CSNK2A2, RIOK1, WDR75, POP4, DKC1, CMPK1, FBL, LSG1, FCF1, POLR3F, UTP14C, CSNK2B, NVL, POLR2E, RBM28, NUDT2, NXT2, POLR2J, WDR43, POLR2B, EXOSC5, RPP25, NME6, XPO1, NOL6, MDN1, SNU13, PWP2, POP1, BTG3, NOP10, NOP56, TBL3, BMS1, NHP2, EMG1, POP7, DROSHA, UTP4, GNL3, UTP14A, RCL1, XRN1, WDR36, TSC2, UTP6, MPHOSPH10, EIF6, RPP30, POLR2K, NXF2B, DIS3, POLR2G, CANT1, HSPA9, NXF1, AFG2A, NOP58, HEATR1, REXO1, RIOK2, CSNK2A1, SBDS, IMP3, ENTPD6, PNPT1, RPP40, DCTD, XRN2, NXT1, WDR3, POP5, NOB1, GNL2, PABPC1L, UCKL1, NMD3, POLR2L, EXOSC2, TCOF1, GNL3L, REXO2, GAR1, UTP15, RRP7A

Column: NIHMS1544690-supplement-5.xlsx-Sheet1-Unnamed_3
Caption: described44 (complete GO-annotated heat map of gene-level targets, Supplementary Figure 4a, gene names in **Supplementary Table 3**)
Genes (100): PABPC1L, EXOSC4, NUP160, LSM4, EXOSC3, POLR2J, EDC3, LSM2, POLR2D, LSM5, ENO1, SEH1L, RPP25, CNOT2, POLR2J3, POLR3D, PARN, ENO2, NXT1, CNOT1, BTG2, NAA38, ZCCHC7, PABPC4, LSM7, POLR1B, PABPC1, LSM1, POLR1A, PAN2, POLR3K, POLR2E, PATL1, CNOT6, EIF2S1, TOB1, TENT4A, CNOT8, POLR2H, POLR1C, CNOT3, LSM3, LSM6, POLR1E, EIF3B, DCPS, EXOSC6, MTREX, NUP107, TOB2, EXOSC1, PABPC1L2B, POLR1D, POLR2J2, POLR1H, POP7, CNOT10, POLR3H, SKIC2, PABPC5, EXOSC7, DCP1A, RPP30, POLR2A, POLR3C, DDX6, GEMIN5, EXOSC9, POLR2K, POLR3F, BTG4, DCP1B, MPHOSPH6, C1D, CNOT7, EXOSC8, SKIC3, POLR2L, POLR3GL, POLR2F, EXOSC10, POLR2G, SKIC8, CNOT9, DDX39B, DCP2, PAN3, NUP210, ENO3, POLR3B, EDC4, CNOT6L, POLR3A, POLR2B, DHX36, POLR2I, POLR2C, POLR3G, CNOT4, PABPC3

Column: NIHMS1544690-supplement-5.xlsx-Sheet1-Unnamed_4
Caption: described44 (complete GO-annotated heat map of gene-level targets, Supplementary Figure 4a, gene names in **Supplementary Table 3**)
Genes (100): NUP133, MAGOH, NUP54, EIF3A, NXF1, THOC6, RAE1, SNUPN, SMN2, EIF3E, RPP38, TPR, THOC1, POP5, EIF4E, GEMIN6, PYM1, NUP35, GEMIN2, NUP214, THOC2, SUMO1, TGS1, EIF2B1, GEMIN8, AAAS, NUP153, NCBP2, EIF3C, EIF3I, ELAC2, RBM8A, RANGAP1, CASC3, NUP58, EIF1B, EIF1AX, RNPS1, CLNS1A, THOC7, EIF2S3, XPO5, EIF4A1, POP1, UPF3A, XPO1, NUP93, RPP40, EIF3H, NUP188, SUMO2, TACC3, EIF3D, EIF4G1, NDC1, SRRM1, RANBP2, EIF4A3, SUMO3, EIF2B2, XPOT, SEC13, EIF1AY, POM121, NUP98, NUP88, EIF2B3, NUP37, EIF1, NUP42, GEMIN4, DDX20, MAGOHB, EIF5, KPNB1, GEMIN7, EIF5B, NUP205, NUP155, EIF4G3, EIF4A2, EIF3G, PAIP1, EIF3J, PRMT5, RPP14, EIF4EBP1, NUP85, RPP21, EIF2S2, NUP43, EIF4G2, POM121C, NUP50, ACIN1, RAN, TRNT1, ELAC1, PNN, NCBP1

Column: NIHMS1544690-supplement-5.xlsx-Sheet1-Unnamed_5
Caption: described44 (complete GO-annotated heat map of gene-level targets, Supplementary Figure 4a, gene names in **Supplementary Table 3**)
Genes (100): SRSF2, STRAP, SNRNP70, LSM7, ISY1, CDC40, PHF5A, SF3B3, NUP62, CDC5L, RBM22, SRSF5, POP4, PABPC1, EEF1A1, LSM4, MAGOHB, SNRPG, NUP210L, PQBP1, SNRPF, CCDC12, EIF2B5, SNRPA1, SRSF10, SNRPB2, UPF2, NMD3, PRPF31, HSPA8, U2AF1, THOC5, SNU13, LSM6, PPIL1, SF3B4, AQR, EIF2B4, PRPF40A, SF3A1, PPIH, DDX23, SF3B6, SNRPA, SRSF3, DHX15, SENP2, PHAX, DHX16, SNRNP200, UBE2I, DDX39B, EIF4B, THOC3, EFTUD2, NCBP1, PRPF19, PRPF38B, TCERG1, NXT2, SNRPE, USP39, NCBP2, RBM25, UPF3B, SNRNP27, SAP18, SRSF4, SNRPD3, SNRNP40, LSM2, SNRPD1, SF3A2, SNRPC, RBM8A, SRSF7, CTNNBL1, PRPF8, EIF4A3, POM121L2, HSPA1L, THOC2, PABPC4, EIF3F, HSPA6, TXNL4A, LSM5, HSPA1A, HNRNPA1L2, EIF4E2, RBM17, DHX8, SRSF1, PRPF4, TRA2B, CHERP, TRA2A, PRPF3, HSPA1B, UPF1

Column: NIHMS1544690-supplement-5.xlsx-Sheet1-Unnamed_6
Caption: described44 (complete GO-annotated heat map of gene-level targets, Supplementary Figure 4a, gene names in **Supplementary Table 3**)
Genes (100): HNRNPA1, HLA-DRB5, HLA-B, HLA-DRA, HLA-DMA, HLA-DOB, SOCS3, BIRC3, SMNDC1, ZMAT2, FZR1, HNRNPC, HLA-DQA1, ACIN1, CD86, UBE2W, NAA38, WBP11, HLA-A, HSPD1, TNF, BRCA1, LSM3, ICA1, FBXO4, UBA7, HNRNPM, SYVN1, PRPF6, UBE2L6, HLA-E, CWC15, HLA-F, SLU7, PCBP1, SF3B5, HNRNPU, IL12A, PRPF40B, DDX5, FAS, SRSF8, HLA-DMB, SRSF9, HLA-DQB1, UBA6, GAD1, SNRPD2, SNRPB, PPIE, HLA-C, HUWE1, THOC3, HLA-DOA, FASLG, SF3B2, SF3A3, MAGOH, SOCS1, HLA-DRB1, BCAS2, SKP2, NEDD4, PRPF18, DDX46, HLA-G, HLA-DPB1, PRPF38A, DDX42, FANCL, THOC1, UBE4B, PRPF19, PUF60, SRSF6, RBMX, HNRNPA3, BUD31, HLA-DQA2, U2SURP, CRNKL1, PML, LTA, GZMB, DDB2, PLRG1, PTPRN2, XAB2, HLA-DPA1, UBE2S, HNRNPK, SNW1, SF3B1, DHX38, U2AF2, RBMXL1, SYF2, SART1, HSPA2, PRF1

Column: NIHMS1544690-supplement-5.xlsx-Sheet1-Unnamed_7
Caption: described44 (complete GO-annotated heat map of gene-level targets, Supplementary Figure 4a, gene names in **Supplementary Table 3**)
Genes (110): VHL, UBE2N, UBE2J1, FBXO2, WWP2, SKP1, UBE3A, MDM2, CUL3, CDKN1A, ELOB, KLHL9, DET1, UBE2H, PIAS1, CDC23, KEAP1, UBE2J2, PRKN, ANAPC1, ANAPC4, PIAS3, NEDD4L, MGRN1, CBLB, CUL1, CUL5, MAP3K1, PPIL2, UBE2D4, PIAS4, UBE2D1, UBE2C, CDC34, HERC2, UBOX5, TRAF6, PIAS2, CDC20, UBE2E3, CBL, TRIM37, SIAH1, UBE2G1, ITCH, HERC4, CUL4A, COP1, MID1, UBE2G2, ANAPC5, UBE2B, UBA2, UBE2D2, XIAP, ELOC, SMURF2, UBE2D3, WWP1, UBE2E1, BTRC, CUL7, UBE2Z, UBE3C, UBR5, CUL2, HERC1, UBE2I, CDC16, UBE2K, BIRC6, TRIM32, ANAPC2, UBE2Q1, ANAPC10, ANAPC7, RCHY1, UBE2M, ANAPC11, FBXW11, CCND3, STUB1, CUL4B, SMURF1, UBE4A, UBE2L3, RHOBTB2, ERCC8, DDB1, FBXW8, RBX1, UBE3B, KLHL13, UBE2Q2, HERC3, UBA3, FBXW7, UBA1, UBE2R2, UBE2O, SAE1, UBE2A, RNF7, UBE2F, TRIP12, CDC27, CDC26, ANAPC13, UBE2E2, BIRC2

Column: NIHMS1544690-supplement-5.xlsx-Sheet1-Unnamed_8
Caption: described44 (complete GO-annotated heat map of gene-level targets, Supplementary Figure 4a, gene names in **Supplementary Table 3**)
Genes (56): BAX, CCNG2, EI24, MDM4, CDK1, APAF1, SIAH1, ZMAT3, TP53, PTEN, CCNG1, SFN, COP1, BBC3, CDK6, TP73, PMAIP1, ATM, CYCS, SESN2, DDB2, GADD45B, PIDD1, CDKN2A, CDK2, CCNB3, CHEK2, CASP8, SHISA5, CD82, CASP9, RRM2, IGFBP3, MDM2, SERPINE1, CCNE2, RRM2B, TNFRSF10B, CASP3, CCNE1, BID, CDK4, PPM1D, CCNB2, TP53I3, STEAP3, CHEK1, FAS, PERP, GADD45G, GADD45A, CCNB1, ATR, GTSE1, SESN1, RCHY1
